Paper: PMC9502708
Gene lists read by software from the paper's tables and supplementary files (Rummagene). Names were converted to human gene symbols, whatever the organism studied; row order is not kept.

Column: polymers-14-03779.nxml--Backfill_Materials
Caption: The details of the tests conducted in this study are outlined in **Table 3**  List of tests and detailsPoorly graded medium-coarse sandSP2SP3SP4SP5SP6
Genes (5): SP3, SP6, SP4, SP2, SP5
